Paper: PMC7966644
Source: Rummagene, which extracts columns of genes from supplementary tables. Genes are given as human symbols even where the study used another organism, and not in the table's order.

Column: 13258_2021_Article_1046.nxml--Gene
Caption: RNA using SuperScript III reverse transcriptase (RT, Thermo Fisher Scientific), and cDNA derived from **1**  PCR primers used for gene expression analysesDNMT1DNMT3ADNMT3BTET1TET2TET3ACTB
Genes (7): ACTB, DNMT1, DNMT3A, DNMT3B, TET1, TET2, TET3
